Paper: PMC4844979
Source: Rummagene, which extracts columns of genes from supplementary tables. Genes are given as human symbols even where the study used another organism, and not in the table's order.

Column: srep24967-s2.xls-Sheet2-Unnamed_1
Caption: Supplementary Information
Genes (68): RNF144B, JAK2, GBP1, ARHGAP15, HLA-F, UTY, CXCL10, TOX, KLRD1, SLC26A2, HLA-B, KLRB1, CD86, HLA-DMA, AP2B1, IL2RG, ITGAL, TRA, AKR1C2, GBP4, SLAMF6, PPP1R16B, DZIP1, LONRF2, PSMB9, HLA-DQA1, USP9Y, CYTIP, B2M, TLCD4, MAP1B, TC2N, AADAT, CXCL2, GZMK, GCH1, CCL5, ITGA3, PTGER4, BTN3A1, SLITRK6, C1orf162, SHROOM3, GOLGA7, KIAA1549, ZNF285, CXCL9, PSMB10, LCP1, EPSTI1, HOMER1, DENND2D, ICOS, EAF2, GBP5, ITK, CALHM6, MCM10, GPR171, CD3D, FDCSP, SRPX2, GABBR1, TNFAIP3, SLA2, UBD, SLAMF7, UBASH3B
